Paper: PMC11562864
Gene lists read by software from the paper's tables and supplementary files (Rummagene). Names were converted to human gene symbols, whatever the organism studied; row order is not kept.

Column: 12885_2024_13165_MOESM1_ESM.docx-0-Transcript
Genes (5): ACTB AR GAPDH HPRT1 MKI67
